Paper: PMC11002259
Gene lists read by software from the paper's tables and supplementary files (Rummagene). Names were converted to human gene symbols, whatever the organism studied; row order is not kept.

Column: fimmu-15-1368624.nxml-Table_2-Gene_symbol
Genes (13): ELANE, ARG1, LTF, TNF, DEFA4, IL10, MMP9, IDO1, CD274, ACTB, DEFA3, MPO, PDCD1
